Paper: PMC9643473 (part 2 of 4)
Source: Rummagene, which extracts columns of genes from supplementary tables. Genes are given as human symbols even where the study used another organism, and not in the table's order.

Column: Table1.xls-MAF_0_005-Gene_refGeneWithVer; Table1.xls-MAF_0_005-Gene_refGenecanonical
Caption: Click here for additional data file
Genes (2087): AAK1, AASS, ABCA1, ABCA10, ABCA13, ABCA2, ABCA3, ABCA4, ABCA7, ABCB11, ABCB4, ABCB6, ABCC10, ABCC5, ABCD3, ABHD16B, ABHD6, ABI3BP, ACAN, ACAP2, ACAT1, ACMSD, ACO2, ACOT4, ACOX1, ACOX3, ACR, ACSF3, ACSL1, ACTA2, ACTN1, ACTN2, ACTN3, ACVR1B, ACVRL1, ACYP1, ADA2, ADAM30, ADAMTS17, ADAMTS3, ADAP2, ADARB1, ADCY3, ADCY7, ADCY9, ADD3, ADGB, ADGRD1, ADGRF1, ADGRG6, ADGRV1, ADRB1, AEBP2, AFDN, AFG1L, AGAP3, AGGF1, AGK, AGL, AGRN, AHCTF1, AHDC1, AHI1, AHNAK, AHNAK2, AIFM3, AIM2, AIRE, AK9, AKAP12, AKAP13, AKR1D1, ALB, ALDH7A1, ALDOA, ALG3, ALKBH4, ALMS1, ALPK1, AMMECR1, AMN1, AMPD3, AMPH, ANK1, ANKDD1A, ANKK1, ANKLE2, ANKRD11, ANKRD24, ANKRD33, ANKRD36C, ANKRD42, ANKRD44, ANKS4B, ANKS6, ANO1, ANO10, ANO4, ANO7, ANPEP, ANXA11, AP1S1, AP1S2, AP1S3, AP4E1, AP5B1, AP5Z1, APBA1, APC, APC2, APH1B, APOA2, APOB, APOL2, APPL1, APTX, AQP9, AR, ARAP1, ARHGAP10, ARHGAP15, ARHGAP26, ARHGAP33, ARHGDIA, ARHGEF10, ARHGEF11, ARHGEF2, ARHGEF40, ARHGEF7, ARID1A, ARL11, ARL13B, ARL4C, ARL4D, ARMC12, ARMC2, ARNT2, ARRDC4, ARRDC5, ARSB, ARSD, ARSF, ART1, ARTN, AS3MT, ASAP1, ASB6, ASB7, ASCC2, ASCL1, ASGR1, ASH1L, ASIC4, ASL, ASPSCR1, ASS1, ASXL1, ATCAY, ATF7IP, ATG14, ATG9B, ATM, ATN1, ATP10A, ATP10D, ATP11B, ATP4B, ATP5F1A, ATP5MGL, ATP5PO, ATP6V0E2, ATP8A2, ATP8B3, ATP9A, ATPAF2, ATXN1, ATXN2, AUNIP, AURKAIP1, AUTS2, B3GALNT2, B4GALT4, B4GALT5, B4GALT6, B4GALT7, BAHCC1, BAIAP2, BARD1, BBS12, BCAM, BCAR1, BCAS1, BCAS3, BCL11A, BCL11B, BCL6, BCO1, BCR, BDH2, BDKRB1, BDP1, BEND4, BKGD, BLTP1, BNC2, BOD1L1, BORA, BPIFA1, BRCA1, BRD8, BRINP1, BRME1, BRWD1, C15orf40, C19orf38, C1QC, C1orf159, C1orf167, C22orf42, C3orf22, C5AR2, C6orf118, C6orf62, C7orf25, C9orf152, C9orf72, CABLES2, CABP1, CACNA1A, CACNA1B, CACNA1F, CACNA1G, CACNA1H, CACNA1I, CACNA1S, CACNA2D1, CACNB2, CAD, CADM1, CADPS2, CALCR, CALM2, CAMK2A, CAMKK1, CAMTA1, CANX, CAP1, CAPN5, CAPN9, CARD11, CARD14, CARNS1, CARS2, CASKIN2, CASP7, CASP8AP2, CASP9, CASQ1, CASQ2, CBLN4, CBX5, CC2D2A, CCDC117, CCDC13, CCDC14, CCDC159, CCDC174, CCDC177, CCDC3, CCDC7, CCDC80, CCDC88A, CCDC88B, CCDC89, CCDC91, CCDC92, CCDC93, CCK, CCKAR, CCM2, CCND2, CCNI2, CCNO, CCT8, CD101, CD163, CD163L1, CD244, CD2AP, CD4, CD40, CD48, CD72, CD99L2, CDAN1, CDC14A, CDC20, CDC25B, CDCA7L, CDH17, CDH26, CDHR1, CDK10, CDK11B, CDK5RAP1, CDK6, CDKL2, CDT1, CECR2, CEL, CELSR1, CEMIP2, CENPE, CENPF, CEP104, CEP120, CEP152, CEP164, CEP41, CEP44, CEP63, CEP68, CEP78, CEP89, CFAP221, CFAP36, CFAP46, CFAP53, CFAP92, CGREF1, CHD1, CHD2, CHD4, CHD7, CHI3L2, CHIT1, CHLSN, CHMP1B, CHMP2B, CHMP5, CHMP7, CHRAC1, CHRM3, CHRNA1, CHRNB4, CHRNG, CHST15, CHST8, CHSY3, CHTF18, CIB4, CIC, CIITA, CILP2, CIMAP1D, CIT, CKAP4, CLASP1, CLCN5, CLCN7, CLCNKB, CLDN11, CLEC2L, CLMN, CLN6, CLNK, CLSTN3, CMBL, CMTM8, CMYA5, CNGB3, CNTN2, CNTN4, CNTN6, CNTNAP2, COG6, COG7, COL12A1, COL17A1, COL1A1, COL1A2, COL22A1, COL24A1, COL3A1, COL4A1, COL4A4, COL4A6, COL5A1, COL5A2, COL6A1, COL6A2, COL6A3, COL7A1, COL8A1, COL9A1, COLQ, COPB1, COPB2, COPS9, COQ4, CORO1B, CORO1C, COX10, COX4I2, CPEB2, CPLANE1, CPN1, CPNE1, CPS1, CPT1A, CPT1C, CRACD, CRELD2, CRKL, CROCC, CRTAM, CRYAB, CRYBA1, CRYBA2, CRYBB1, CRYBG3, CRYM, CRYZ, CSE1L, CSF3R, CSNK1D, CSNK2A1, CSPG4, CSPP1, CTC1, CTNND2, CTPS1, CTSA, CTSC, CUBN, CUL3, CUL4B, CUX1, CXCR5, CXXC4, CYB5D2, CYBA, CYP26A1, CYP2B6, CYP2D6, CYP46A1, CYP4F11, CYP4F22, CYTIP, DAB2, DACT1, DBH, DBNDD1, DCAF13, DCAF8L2, DCDC1, DCHS2, DCLK2, DCLRE1A, DCLRE1C, DCST2, DCUN1D3, DDHD1, DDR1, DDR2, DDX47, DDX60L, DENND2B, DENND6B, DENR, DEPDC5, DGAT1, DHCR7, DHRS12, DHX40, DHX8, DIAPH1, DIAPH2, DICER1, DIDO1, DISC1, DKK3, DLAT, DLC1, DLEC1, DLG5, DLGAP2, DLX1, DMD, DMKN, DMXL2, DNAAF9, DNAH10, DNAH11, DNAH12, DNAH17, DNAH3, DNAH5, DNAH7, DNAI2, DNAJC10, DNAJC16, DNAJC19, DNM2, DOCK11, DOCK6, DOCK7, DOCK8, DOK7, DOT1L, DPYD, DPYSL2, DRC2, DRICH1, DSG4, DSPP, DST, DTNBP1, DTWD1, DUOX2, DUS2, DUSP14, DUSP26, DUSP8, DYNC1H1, DYNC2I1, DYNLT4, DYRK1A, DYRK1B, DYSF, EARS2, ECE1, EDC4, EEA1, EEF1AKMT2, EGFL7, EGFLAM, EGR1, EGR3, EIF1AD, EIF2AK1, EIF2B2, EIF2B3, EIF3A, EIF4G2, EIF4G3, EIF6, ELL, ELMO1, ELN, ELOVL5, ELP1, ELP6, EMILIN2, EMILIN3, EMP1, EMP2, ENDOD1, ENG, ENO3, ENO4, ENOSF1, ENOX1, ENPP1, ENSA, ENTPD4, ENTPD7, ENTR1, EOLA1, EPAS1, EPB41L1, EPB41L4B, EPG5, EPHA10, EPHA2, EPHA6, EPHB4, EPM2AIP1, EPPK1, EPS8, EPYC, ERCC2, ERCC4, ERI2, ERICH1, ESCO1, ESCO2, ESPN, ESR1, ESYT1, ETFRF1, ETNK1, ETV3L, ETV4, EVC2, EXOC3L1, EXOG, EYA2, EYS, EZH2, F10, F13B, FAAH2, FABP7, FAM107B, FAM114A2, FAM117B, FAM131C, FAM135A, FAM149B1, FAM153A, FAM163B, FAM167B, FAM177B, FAM186A, FAM20B, FAM217A, FAM222B, FAM76A, FANCG, FASN, FAT3, FBN1, FBN2, FBXL20, FBXL3, FBXO24, FBXO38, FBXO7, FCER1A, FECH, FEM1B, FER1L5, FERD3L, FEZ1, FEZ2, FGF12, FGF21, FGFR1, FGFR3, FGL1, FHAD1, FHIP1B, FHOD1, FIBCD1, FIGNL2, FLG, FLNA, FLNB, FLNC, FLRT1, FLT1, FLT3, FLT4, FLVCR2, FMNL1, FMR1NB, FN1, FNDC1, FNDC3A, FNDC3B, FOXC2, FOXF2, FOXL2, FOXP1, FOXP2, FOXRED1, FRAS1, FREM1, FRG1, FRMD4A, FRMPD4, FRRS1L, FRS3, FRYL, FRZB, FSHR, FSIP2, FXYD3, FYCO1, FYRD1, GABBR2, GABRA4, GABRB2, GABRR2, GAGE12J, GAK, GALNT12, GALNT6, GALP, GARIN5B, GATAD2B, GATB, GBF1, GCDH, GDAP2, GDF6, GEMIN5, GFOD1, GFPT2, GGA1, GGNBP2, GGT5, GGT7, GIGYF1, GIGYF2, GIMAP6, GINS4, GIPC3, GIT1, GJA1, GKAP1, GLCCI1, GLCE, GLDC, GLE1, GLG1, GLI1, GLI2, GLI3, GLT6D1, GLT8D2, GLUD1, GLUL, GNA12, GNA15, GNAI3, GNAO1, GNG7, GNLY, GOLGA2, GOLGA3, GOLGA4, GOLGA8M, GOLIM4, GOSR1, GPATCH1, GPBAR1, GPC1, GPC3, GPCPD1, GPR135, GPR150, GPR179, GPR33, GPR37L1, GPR84, GPR85, GPX1, GRAMD1C, GRAMD4, GRIA3, GRIA4, GRID2, GRID2IP, GRIK2, GRIN1, GRIN2A, GRIN2B, GRIN2D, GRIN3B, GRIP1, GRIP2, GRK4, GRM1, GRM4, GSE1, GSN, GTF2F1, GTF2IRD1, GTPBP1, GTPBP10, GUCY1A1, GUSB, GXYLT2, GYG2, H3C2, HADHB, HAL, HAPLN2, HAS3, HCCS, HDAC4, HDC, HDLBP, HEATR9, HECTD4, HERC2, HES7, HEYL, HFE, HFM1, HIF3A, HIP1R, HIPK4, HK1, HLA-C, HLX, HM13, HMCN2, HMGB3, HMGCS2, HMGXB3, HNF4A, HNMT, HNRNPA1L2, HNRNPA2B1, HNRNPK, HOOK1, HOXD13, HOXD8, HPRT1, HPS4, HPS5, HPSE2, HR, HRC, HSP90B1, HSPA9, HSPB7, HTT, HYAL1, HYDIN, HYLS1, IARS2, ID4, IDH3A, IDH3B, IDUA, IFI44, IFITM5, IFNA7, IFNG, IFT172, IFT20, IFT38, IFT46, IFT54, IGF1R, IGF2BP2, IGF2R, IGFALS, IGFLR1, IGSF22, IGSF9, IL12B, IL16, IL17RD, IL19, IL20RA, IL2RA, IL4I1, IMPDH1, IMPG1, IMPG2, INF2, INHBA, INHBC, INPP5B, INPP5E, INPP5K, INSIG1, INSR, INSRR, IPO5, IPO9, IQCB1, IQCH, IQGAP1, IRAG1, IRAK1, IRF6, IRS1, IRX2, ISL2, ISYNA1, ITCH, ITGA6, ITGA7, ITGB2, ITGB6, ITIH5, ITPK1, ITPKB, ITPR1, ITPRID2, ITSN2, JPH3, KANK1, KANK2, KARS1, KATNAL1, KATNAL2, KATNIP, KAZN, KBTBD11, KCNB1, KCNG1, KCNH1, KCNMA1, KCNN3, KCNN4, KCNQ3, KCNQ4, KCTD1, KCTD15, KDM1B, KDM5B, KDM6A, KDM6B, KDM8, KERA, KHDC3L, KHK, KIAA0319L, KIAA0408, KIAA0586, KIAA1217, KIAA1549L, KIAA1755, KIAA2012, KIF11, KIF13A, KIF14, KIF20A, KIF20B, KIF3C, KIF6, KIR3DL1, KLF12, KLF8, KLHL14, KLHL25, KLHL29, KLHL3, KMT2D, KMT2E, KMT5B, KRT19, KRT2, KRT31, KRT35, KRT6A, KRT71, KRT83, KRT9, KRTAP10-2, KRTAP11-1, KRTAP12-2, KRTAP5-4, KRTAP9-2, KRTAP9-8, LACTB, LAMA1, LAMA2, LAMB1, LAMP2, LBR, LCA5L, LCE1B, LCLAT1, LCN2, LCT, LDB3, LDHB, LDLRAP1, LEFTY2, LEKR1, LENG8, LFNG, LGALS8, LGI3, LHFPL4, LHPP, LHX3, LHX9, LIAS, LIFR, LIG3, LILRB3, LIMCH1, LIMK1, LIMK2, LIMS1, LIPA, LIPG, LIPH, LMAN1L, LMBRD2, LMF1, LMO2, LMO4, LONP1, LPAR6, LPIN3, LRCH1, LRIG1, LRIT1, LRP1, LRP2, LRP3, LRRC23, LRRC42, LRRC45, LRRC53, LRRC8A, LRRC8E, LRRK2, LRRTM3, LRRTM4, LRTM3, LSP1, LSS, LST1, LTA, LTBP4, LTK, LUC7L3, LY6G5C, LYG2, LYPLA1, LYST, LZTR1, MAB21L3, MACF1, MACROD1, MAF, MAF1, MAFA, MAFB, MAGEA4, MAGEC1, MAGI2, MALRD1, MAML2, MAML3, MAN1A1, MAN1B1, MANBA, MAP10, MAP1B, MAP2, MAP3K19, MAP3K4, MAP3K6, MAP3K7, MAP4K5, MAP7, MAPK12, MAPK8IP3, MAPKAPK3, MAPKBP1, MAPRE2, MASP1, MATK, MATN4, MAX, MBD3, MC5R, MCC, MCM9, MDN1, MECP2, MED1, MED13, MED13L, MED18, MED25, MED29, MEIS3, MEP1B, MESD, MFAP4, MFHAS1, MGAM, MGAT1, MIA3, MICAL1, MICAL2, MIEF2, MIER1, MKRN1, MKRN2, MLLT6, MLYCD, MMP13, MMP20, MMP21, MMP28, MNAT1, MNX1, MORN1, MPHOSPH8, MPST, MRGPRX3, MROH8, MRPL36, MRPL38, MRPL47, MRPS21, MSH6, MSRA, MST1R, MTARC1, MTBP, MTCL1, MTCL2, MTHFSD, MTMR10, MTOR, MTR, MTUS1, MTUS2, MUC16, MUC19, MUC2, MUC21, MUC22, MUC4, MUC8, MVB12B, MVK, MX2, MYB, MYBBP1A, MYBPC3, MYCBP2, MYH1, MYH11, MYH14, MYH2, MYH4, MYH7B, MYH9, MYL12B, MYL5, MYO10, MYO15A, MYO18A, MYO18B, MYO3A, MYO5B, MYO7B, MYOG, MYPN, MYRF, MYT1, NACA, NALCN, NARF, NAV2, NAXE, NBAS, NBPF1, NBPF10, NBPF9, NCAN, NCAPD3, NCAPG, NCKAP1L, NCKAP5, NCKAP5L, NCOA6, NCR2, NDOR1, NDRG1, NDST2, NDUFB10, NDUFS1, NEB, NECTIN3, NEDD4L, NEFH, NEIL3, NEK9, NET1, NETO1, NEUROG1, NF1, NF2, NFIC, NFKBIA, NFKBIB, NGDN, NID2, NIN, NIPAL3, NKX2-5, NMD3, NMUR1, NOC4L, NOG, NOL4, NOS1, NOS1AP, NOTCH1, NOTCH4, NOXA1, NOXO1, NPC1, NPC1L1, NPHP4, NPHS2, NPM1, NPR2, NPR3, NPTN, NPW, NR1H4, NR2F2, NRP2, NRSN1, NRXN1, NSD1, NSD2, NSMCE2, NSUN2, NSUN6, NSUN7, NT5C2, NT5DC3, NT5DC4, NTRK1, NUB1, NUP155, NUP188, NUP43, NUP93, NUP98, NUTM2F, NXPE1, NYAP2, NYX, OBSCN, ODAD2, ODAPH, OGT, OPA1, OPA3, OPHN1, OPN1LW, OPRM1, OR10A7, OR10J5, OR13J1, OR14J1, OR1E1, OR2AT4, OR4B1, OR4X2, OR52E6, OR5C1, OR5T2, OR6P1, OR7A5, OR8K5, OSBPL2, OSBPL5, OSBPL9, OTOF, OTOGL, OTUD1, OTX2, P2RX5, PABIR2, PACSIN1, PADI4, PAG1, PAK3, PALD1, PALLD, PAPLN, PAPPA2, PARD6G, PARP10, PARP3, PARVA, PAX1, PAX3, PAX4, PAX6, PBX4, PC, PCARE, PCBP1, PCCA, PCDH11X, PCDH15, PCDH19, PCDHA1, PCDHA2, PCDHAC2, PCDHGA11, PCDHGA3, PCDHGB2, PCDHGB3, PCK1, PCLO, PCNT, PCNX2, PDCD10, PDCD11, PDE10A, PDE11A, PDE1A, PDE4D, PDE5A, PDE6A, PDE8B, PDGFRB, PDLIM3, PDLIM5, PDP1, PDS5A, PDSS1, PDSS2, PDXDC1, PEAR1, PEBP1, PEBP4, PER3, PEX1, PEX26, PEX6, PFKFB2, PFKM, PHACTR4, PHETA1, PHF21A, PHF3, PHKG1, PHLDB1, PHRF1, PHTF1, PHTF2, PI16, PI4KB, PIEZO2, PIGG, PIGR, PIGS, PIGW, PIK3CA, PIK3CD, PIK3IP1, PIK3R5, PIP5K1C, PITRM1, PITX2, PIWIL3, PJA2, PJVK, PKD1, PKD1L1, PKD1L2, PKD1L3, PKHD1, PKLR, PLA2G7, PLB1, PLCB1, PLCB4, PLCL2, PLCXD2, PLCZ1, PLEC, PLEKHB1, PLEKHD1, PLEKHG5, PLK3, PLK4, PLPP6, PLS1, PLXNA1, PLXNA2, PLXNA4, PLXNB3, PM20D1, PMEPA1, PMPCB, PNISR, PNKP, PNLIP, PNPLA7, POC1B, PODXL, POFUT2, POGLUT3, POLA1, POLB, POLE, POLG, POLL, POLR1B, POLR2A, POLR3B, POLR3H, POM121, POMT1, POPDC1, POTEC, POTED, POTEF, POTEH, PPARG, PPID, PPM1F, PPM1L, PPP1R12A, PPP1R12B, PPP1R3D, PPP2R3A, PPP4R3A, PPP6C, PPP6R1, PPP6R2, PPT1, PRB2, PRB3, PRB4, PRDM13, PRDM16, PREPL, PREX1, PRIMPOL, PRKCH, PRKCI, PRKN, PRLR, PRM3, PRMT1, PROB1, PROM1, PROX1, PRPF3, PRPF39, PRR14L, PRR36, PRRC2A, PRRG3, PRRX1, PRSS37, PRSS38, PSD3, PSG11, PSMD7, PSME4, PTCH1, PTCH2, PTEN, PTGES3, PTGIR, PTPN14, PTPN2, PTPN3, PTPRB, PTPRCAP, PTPRD, PTPRG, PTPRJ, PTPRN2, PTPRQ, PTPRS, PTPRT, PTPRU, PTS, PTTG1IP, PURA, PXDN, PXDNL, PXMP4, QPCTL, R3HDM4, RAB11FIP5, RAB27B, RAB30, RAB3GAP2, RAB40C, RABGAP1L, RABL6, RAD21, RAD21L1, RAD51C, RAE1, RAI1, RANBP3L, RAP1GAP2, RAPGEF4, RAPGEF6, RAPH1, RASAL2, RASAL3, RASGEF1C, RASGRF2, RASL12, RB1, RB1CC1, RBBP8, RBFOX1, RBFOX3, RBKS, RBM14, RBM28, RBM48, RCN2, RDH11, RDH13, RDH16, RDX, RECQL, RECQL4, RELB, RELN, RERE, RETREG1, REV1, RFXANK, RGPD3, RGS6, RGS9, RHO, RHOJ, RHOXF1, RIGI, RIMBP2, RIMS1, RIMS2, RIN2, RIOX2, RIPOR2, RIPOR3, RMDN1, RMI1, RNASEL, RNF103, RNF114, RNF149, RNF212B, RNF213, RNF216, RNF31, RO60, ROBO2, ROCK2, ROS1, RP1, RPGRIP1, RPL10, RPS12, RPS13, RPS21, RPS23, RRAGB, RRBP1, RREB1, RRP15, RRP8, RSBN1, RSPH4A, RSU1, RTEL1, RTKN2, RTL1, RTL10, RTL5, RTN4R, RTTN, RUFY3, RUNX1, RUSC2, RWDD1, RXFP2, RXFP3, RYR1, S100B, SAC3D1, SACS, SAMD3, SASS6, SAXO6, SBF1, SCAF4, SCARA5, SCMH1, SCML2, SCN1A, SCN1B, SDCBP2, SDF4, SDK1, SDK2, SEC14L1, SEC14L3, SEC14L4, SEC22C, SEC31A, SEC63, SEMA3E, SEMA6A, SEMA6B, SEMA7A, SEPHS2, SEPTIN6, SERINC2, SERPINA1, SERPINA12, SERPINE1, SERTAD4, SETBP1, SETD1A, SETD5, SETX, SF1, SFI1, SGCD, SGK1, SGK2, SGO1, SGSH, SH3BP4, SH3BP5L, SH3PXD2A, SH3PXD2B, SH3RF1, SH3RF3, SH3TC1, SH3TC2, SHCBP1, SHOC2, SHPK, SHROOM2, SHROOM4, SIAE, SIMC1, SIRAL2, SIX3, SKA3, SKP1, SLC10A7, SLC12A3, SLC13A3, SLC15A2, SLC16A2, SLC19A1, SLC1A4, SLC1A5, SLC20A2, SLC22A17, SLC22A5, SLC25A1, SLC25A21, SLC25A29, SLC25A4, SLC25A45, SLC25A5, SLC2A7, SLC2A9, SLC30A9, SLC35C1, SLC36A2, SLC38A12, SLC39A14, SLC44A1, SLC45A3, SLC4A1, SLC52A3, SLC5A8, SLC60A1, SLC6A1, SLC6A13, SLC6A15, SLC6A19, SLC6A4, SLC6A9, SLC7A9, SLC8A3, SLC9A2, SLC9A6, SLC9C1, SLCO2A1, SLCO5A1, SLIT1, SLIT2, SLITRK3, SLITRK5, SLU7, SLX9, SMAD3, SMAD6, SMARCA4, SMARCAL1, SMARCE1, SMC3, SMCO3, SMCP, SMG6, SMIM1, SMPD1, SMTN, SNAI2, SNCB, SNTG2, SNX10, SNX18, SOBP, SON, SORBS1, SORT1, SOS1, SOWAHA, SOWAHC, SOX11, SOX5, SOX9, SP110, SP140, SPAG17, SPATA13, SPATA3, SPEN, SPG11, SPHK2, SPMIP7, SPOCK2, SPOPL, SPPL2B, SPRY1, SPTA1, SPTAN1, SPTB, SPTBN2, SQLE, SQSTM1, SRCAP, SRGAP1, SRP14, SRP54, SRSF10, SSC5D, SSR4, SSRP1, ST14, ST6GALNAC5, STAB1, STAB2, STAR, STARD9, STAT3, STAU1, STEAP2, STIM1, STPG1, STRBP, STX2, STXBP2, SUCLA2, SUCLG1, SUGP2, SUMO1, SUN1, SUN2, SUPT6H, SURF2, SUSD4, SVIL, SYCP1, SYCP3, SYNE1, SYNE2, SYNGAP1, SYNPO2L, SYNRG, SYT7, SYTL1, SZT2, TAF3, TAF4, TAF4B, TAF8, TAL2, TAOK3, TAP1, TARBP1, TAS1R3, TAS2R20, TAS2R4, TAS2R40, TBC1D1, TBC1D14, TBC1D16, TBC1D2B, TBC1D8, TBC1D9, TBCE, TBP, TBX19, TBX20, TBX21, TBX3, TCEANC, TCERG1, TCERG1L, TCF4, TCHH, TCP1, TCTN1, TDO2, TDP2, TDRD7, TECTA, TEK, TEKT5, TENM1, TENM3, TENM4, TENT4B, TENT5A, TEX10, TEX15, TFAP4, TFDP1, TFEB, TFG, TFIP11, TG, TGFB2, TGFB3, TGFBI, TGFBR1, TGM2, TGM4, THAP7, THOP1, TICAM1, TIMM17A, TIMM22, TIMM50, TIMP3, TINF2, TJP2, TLCD3B, TLE6, TLL2, TLX3, TM6SF1, TM6SF2, TMC1, TMCC2, TMED9, TMEM119, TMEM143, TMEM174, TMEM190, TMEM209, TMEM243, TMEM260, TMEM268, TMEM42, TMEM62, TMEM88, TMPRSS12, TMPRSS6, TMPRSS9, TMTC2, TMX4, TNFRSF10A, TNFRSF18, TNFRSF9, TNFSF10, TNIK, TNK2, TNNI3, TNNT1, TNNT3, TNRC6B, TOR1AIP2, TP53BP2, TP53TG3D, TP73, TPBG, TPCN1, TPGS2, TPM4, TPO, TPP1, TPP2, TRAK1, TRAM2, TRAPPC12, TRAPPC6A, TRAPPC9, TRHDE, TRIM37, TRIM47, TRIM62, TRIM66, TRIM8, TRIM9, TRIML1, TRIOBP, TRMT5, TRPC4, TRPM6, TRPM7, TRPV4, TRPV5, TSC1, TSC2, TSC22D2, TSEN34, TSEN54, TSHR, TSHZ2, TSKU, TSNARE1, TSPAN10, TTBK2, TTC16, TTC7A, TTC9C, TTF2, TTLL12, TTLL7, TTLL8, TTLL9, TTN, TUBGCP2, TUBGCP4, TULP3, TULP4, TWIST1, TXNL4A, TYMP, TYMS, TYW1, UBA7, UBE2E2, UBE4A, UBFD1, UBR2, UBTD2, UCKL1, UFL1, UGT1A3, ULBP2, UMODL1, UNC119, UNC13D, UNC5A, UNC79, UPB1, UQCC1, UQCR11, URB2, URGCP, URI1, USF3, USH1C, USH1G, USH2A, USP18, USP32, USP37, USP49, USP9Y, UTP6, UTRN, UVSSA, VAC14, VANGL2, VCAN, VCF2, VDR, VEGFA, VEPH1, VGLL1, VIL1, VPS13B, VPS13C, VPS26B, VPS37D, VSIG10L2, VWA3A, VWA5B2, VWA8, WAPL, WARS1, WASHC2A, WBP1L, WDFY1, WDR33, WDR35, WDR64, WDR73, WDR83, WDR87, WDR97, WFDC5, WNK1, WNT5A, WRN, WSB1, WWC1, WWC2, XAF1, YEATS2, YIPF3, YLPM1, YY2, ZAN, ZBED3, ZBED8, ZBP1, ZBTB11, ZBTB2, ZBTB20, ZBTB35, ZBTB45, ZBTB7A, ZBTB7C, ZBTB8B, ZC3H11A, ZC3H14, ZC3H4, ZDHHC11, ZDHHC13, ZDHHC19, ZFAT, ZFHX3, ZFP36L1, ZFP64, ZFPM2, ZFY, ZFYVE26, ZGPAT, ZIC1, ZIC2, ZKSCAN5, ZNF132, ZNF142, ZNF236, ZNF248, ZNF266, ZNF275, ZNF284, ZNF33A, ZNF354A, ZNF384, ZNF395, ZNF397, ZNF430, ZNF431, ZNF443, ZNF468, ZNF470, ZNF483, ZNF484, ZNF500, ZNF507, ZNF512B, ZNF514, ZNF518A, ZNF528, ZNF530, ZNF585A, ZNF585B, ZNF592, ZNF662, ZNF679, ZNF710, ZNF717, ZNF750, ZNF765, ZNF778, ZNF780B, ZNF787, ZNF827, ZNF852, ZNF860, ZNF99, ZNFX1, ZNRF3, ZP3, ZSWIM2, ZSWIM5, ZWILCH, ZZZ3

Column: Table1.xls-Filter_UTR_intron-HGVS_gene
Caption: Click here for additional data file
Genes (978): ABCA13, ABCA2, ABCA4, ABCC10, ABHD16B, ACAP2, ACMSD, ACOT4, ACOX3, ACR, ACSL1, ADA2, ADAM30, ADAMTS3, ADCY7, ADCY9, ADGB, AFG1L, AGAP3, AGGF1, AGK, AHCTF1, AHI1, AHNAK, AHNAK2, AIFM3, AIM2, AIRE, AK9, AKAP12, AKAP13, ALKBH4, ALMS1, AMN1, AMPD3, ANK1, ANKRD11, ANKRD24, ANO1, ANO7, ANPEP, AP4E1, AP5B1, APBA1, APC2, APOB, APOL2, AQP9, AR, ARHGAP10, ARHGAP33, ARHGDIA, ARHGEF40, ARHGEF7, ARID1A, ARMC2, ARRDC4, ARRDC5, ARSB, ART1, ASAP1, ASB6, ASH1L, ASIC4, ASXL1, ATF7IP, ATG14, ATG9B, ATN1, ATP10D, ATP5F1A, ATP5PO, ATP6V0E2, ATP8B3, ATXN2, AURKAIP1, BAHCC1, BAIAP2, BCAM, BCR, BDH2, BDKRB1, BDP1, BEND4, BLTP1, BPIFA1, BRINP1, BRWD1, CABLES2, CABP1, CACNA1A, CACNA1G, CACNA1H, CACNA1I, CACNA1S, CACNA2D1, CACNB2, CAD, CAMKK1, CANX, CAPN9, CARNS1, CASKIN2, CASP7, CASP8AP2, CASP9, CCDC117, CCDC159, CCDC174, CCDC177, CCDC7, CCDC80, CCDC88B, CCDC91, CCDC93, CCKAR, CCNI2, CCNO, CD163, CD163L1, CD40, CD99L2, CDC20, CDC25B, CDH26, CDK5RAP1, CDKL2, CECR2, CEL, CELSR1, CEP164, CEP63, CEP68, CEP78, CEP89, CFAP221, CFAP36, CFAP46, CFAP92, CGREF1, CHD2, CHIT1, CHSY3, CHTF18, CIC, CIITA, CILP2, CKAP4, CLEC2L, CLMN, CLSTN3, CMBL, CMTM8, CMYA5, CNTN2, CNTN6, CNTNAP2, COL17A1, COL1A1, COL22A1, COL24A1, COL5A1, COL6A2, COL8A1, COPB1, COPS9, COQ4, CORO1C, COX4I2, CPEB2, CRACD, CRELD2, CROCC, CRYBA2, CRYBG3, CRYZ, CSE1L, CSF3R, CSPG4, CTPS1, CTSA, CUBN, CYBA, CYP26A1, CYP2D6, DAB2, DACT1, DBH, DBNDD1, DCAF13, DCAF8L2, DCLK2, DCLRE1A, DCST2, DDHD1, DDR1, DDX47, DHCR7, DHRS12, DHX40, DHX8, DIDO1, DMXL2, DNAH10, DNAH11, DNAH12, DNAH17, DNAH3, DNAH7, DNAJC10, DNAJC16, DOCK11, DOCK6, DOK7, DOT1L, DRICH1, DSPP, DTWD1, DUOX2, DUS2, DUSP26, DUSP8, DYNLT4, EEA1, EEF1AKMT2, EGFL7, EGFLAM, EGR3, EIF1AD, EIF2AK1, EIF4G2, EIF4G3, EMILIN2, EMILIN3, EMP1, ENDOD1, ENO4, ENOSF1, ENOX1, ENTR1, EPB41L1, EPB41L4B, EPG5, EPHA10, EPHA2, EPHA6, EPPK1, EPS8, ERI2, ESCO2, ESPN, ESYT1, ETV3L, EXOC3L1, EYS, F10, FAAH2, FAM114A2, FAM117B, FAM135A, FAM149B1, FAM163B, FAM177B, FAM186A, FAM217A, FANCG, FASN, FAT3, FBN2, FBXL3, FCER1A, FER1L5, FERD3L, FEZ1, FEZ2, FGF21, FGFR1, FGL1, FHOD1, FIBCD1, FLG, FLNA, FLNC, FLT4, FLVCR2, FMR1NB, FNDC1, FOXF2, FRG1, FRMD4A, FRYL, FRZB, FSIP2, FYCO1, FYRD1, GABRA4, GABRR2, GAGE12J, GAK, GALNT6, GALP, GARIN5B, GBF1, GFPT2, GGA1, GGNBP2, GGT5, GIPC3, GKAP1, GLCE, GLG1, GLT8D2, GLUL, GNA15, GNLY, GOLGA2, GOLGA3, GOLGA4, GOLGA8M, GOSR1, GPATCH1, GPBAR1, GPC1, GPCPD1, GPR135, GPR150, GPR33, GPR37L1, GPR85, GPX1, GRAMD1C, GRID2IP, GRIN1, GRIN2B, GRIN2D, GRIN3B, GRIP2, GRK4, GSE1, GTPBP1, GUCY1A1, H3C2, HCCS, HECTD4, HEYL, HFM1, HIF3A, HIPK4, HLA-C, HLX, HMCN2, HMGXB3, HNF4A, HNRNPA1L2, HOOK1, HOXD8, HPS4, HRC, HSPA9, HTT, HYAL1, IARS2, ID4, IFI44, IFITM5, IFNA7, IFNG, IFT38, IGF1R, IGFALS, IGFLR1, IL16, IL17RD, IL4I1, IMPG2, IPO9, IQCH, IQGAP1, IRAK1, IRS1, ISL2, ISYNA1, ITGA7, ITGB2, ITIH5, ITPRID2, ITSN2, JPH3, KANK1, KANK2, KATNIP, KBTBD11, KCNN3, KCNQ4, KDM1B, KDM6B, KHDC3L, KHK, KIAA0319L, KIAA0586, KIAA1217, KIAA1549L, KIAA2012, KIF13A, KIF20B, KIF3C, KIF6, KLHL14, KLHL25, KMT2D, KMT5B, KRT19, KRT2, KRT31, KRT35, KRT6A, KRT71, KRT83, KRTAP11-1, KRTAP9-2, KRTAP9-8, LACTB, LAMA1, LAMA2, LAMB1, LCE1B, LCT, LEFTY2, LEKR1, LFNG, LGI3, LIG3, LIMCH1, LIPG, LMAN1L, LMBRD2, LMF1, LONP1, LRIT1, LRP3, LRRC23, LRRC42, LRRC45, LRRC8A, LRRC8E, LRTM3, LTBP4, LTK, LYPLA1, LYST, MAB21L3, MACF1, MAFA, MAGEC1, MALRD1, MAML2, MAN1A1, MANBA, MAP10, MAP2, MAP3K19, MAP3K4, MAP3K6, MAPK8IP3, MAPRE2, MATK, MATN4, MCC, MDN1, MECP2, MED13, MED25, MED29, MEIS3, MEP1B, MESD, MFAP4, MGAM, MGAT1, MICAL1, MKRN2, MLLT6, MLYCD, MMP28, MNAT1, MPST, MRGPRX3, MROH5, MRPL38, MRPS21, MSH6, MSRA, MST1R, MTBP, MTMR10, MTOR, MTUS1, MTUS2, MUC16, MUC2, MUC21, MUC22, MUC4, MUC8, MX2, MYB, MYH7B, MYH9, MYO10, MYO15A, MYO18B, MYO3A, MYO5B, MYO7B, MYRF, NACA, NARF, NAV2, NBPF9, NCAN, NCAPG, NCKAP1L, NCKAP5, NCKAP5L, NCOA6, NCR2, NDOR1, NDST2, NEB, NEFH, NEK9, NF2, NGDN, NID2, NIN, NIPAL3, NMD3, NMUR1, NOC4L, NOL4, NOTCH1, NOTCH4, NOXA1, NPC1, NPC1L1, NPHP4, NPTN, NR1H4, NRSN1, NRXN1, NSD1, NSUN2, NTRK1, NUP188, NUP43, NUP98, NYAP2, OBSCN, OPN1LW, OPRM1, OR10A7, OR10J5, OR13J1, OR1E1, OR2AT4, OR4B1, OR4X2, OR52E6, OR5C1, OR5T2, OR6P1, OR8K5, OSBPL5, OTOF, OTOGL, OTUD1, PABIR2, PACSIN1, PADI4, PALD1, PAPLN, PARP10, PARP3, PAX4, PBX4, PC, PCARE, PCDH11X, PCDH15, PCDHA1, PCNX2, PDCD11, PDE11A, PDE4D, PDE5A, PDP1, PDS5A, PDSS1, PEBP4, PER3, PEX6, PFKM, PHACTR4, PHF21A, PHF3, PHKG1, PHRF1, PHTF2, PI16, PI4KB, PIEZO2, PIGG, PIGR, PIK3CA, PIK3R5, PIWIL3, PJA2, PKD1, PKD1L1, PKD1L2, PKD1L3, PLCL2, PLCXD2, PLEC, PLEKHD1, PLK3, PLXNA1, PLXNA2, PLXNB3, PNLIP, PNPLA7, PODXL, POGLUT3, POLA1, POLB, POLE, POLR1B, POLR3H, POM121, POPDC1, POTEC, POTED, POTEF, POTEH, PPARG, PPID, PPP2R3A, PPP4R3A, PPP6R1, PPP6R2, PRB4, PRDM13, PREX1, PRLR, PRMT1, PROB1, PRR14L, PRR36, PRRC2A, PRRG3, PRSS38, PSMD7, PSME4, PTCH1, PTCH2, PTGIR, PTPN14, PTPRG, PTPRJ, PTPRQ, PTPRS, PTPRU, PXDN, PXDNL, QPCTL, R3HDM4, RAB11FIP5, RAB27B, RABL6, RAD21L1, RAI1, RANBP3L, RAPGEF4, RAPGEF6, RAPH1, RASAL2, RASAL3, RASGRF2, RB1CC1, RBFOX1, RBM28, RCN2, RDH13, RDH16, RERE, REV1, RGPD3, RHOJ, RIMBP2, RIN2, RIOX2, RMI1, RNASEL, RNF212B, RNF213, RNF216, RNF31, ROS1, RPS21, RPS23, RRAGB, RRBP1, RREB1, RRP8, RSPH4A, RTKN2, RTL1, RUSC2, RXFP2, RXFP3, SAC3D1, SACS, SAMD3, SASS6, SAXO6, SCAF4, SCARA5, SCN1B, SDK2, SEC14L3, SEC14L4, SEC63, SEMA6A, SEMA6B, SEMA7A, SEPHS2, SERINC2, SERPINA1, SERPINA12, SETBP1, SETX, SFI1, SGK1, SH3BP4, SH3RF3, SH3TC1, SH3TC2, SHCBP1, SHROOM2, SHROOM4, SIMC1, SKA3, SLC15A2, SLC20A2, SLC22A17, SLC25A29, SLC25A5, SLC2A7, SLC38A12, SLC45A3, SLC5A8, SLC60A1, SLC7A9, SLC8A3, SLC9A2, SLC9C1, SLCO5A1, SLIT1, SLITRK3, SLU7, SMAD6, SMTN, SNTG2, SNX18, SOBP, SORBS1, SOX9, SP140, SPAG17, SPATA3, SPEN, SPHK2, SPMIP7, SPPL2B, SPTB, SPTBN2, SQLE, SRP54, SSC5D, SSR4, SSRP1, ST6GALNAC5, STAB1, STAB2, STARD9, STX2, SUN1, SUN2, SURF2, SUSD4, SYCP1, SYNE1, SYNRG, SYTL1, SZT2, TAF3, TAF4, TAOK3, TAP1, TARBP1, TAS1R3, TAS2R4, TAS2R40, TBC1D14, TBC1D16, TBC1D2B, TBC1D8, TBC1D9, TBP, TBX21, TBX3, TCEANC, TCHH, TCP1, TDP2, TDRD7, TECTA, TEKT5, TENM1, TENM4, TENT5A, TEX15, TFEB, TFIP11, TG, TGFBI, TGFBR1, TGM4, THAP7, THOP1, TIMM17A, TLL2, TM6SF2, TMC1, TMCC2, TMEM119, TMEM143, TMEM174, TMEM190, TMEM209, TMEM243, TMEM268, TMEM42, TMEM62, TMEM88, TMPRSS12, TMPRSS6, TMPRSS9, TMTC2, TNFRSF10A, TNFRSF18, TP53BP2, TPBG, TPCN1, TPM4, TPP1, TPP2, TRAK1, TRAM2, TRAPPC6A, TRAPPC9, TRHDE, TRIM37, TRIM47, TRIM62, TRIM8, TRIML1, TRMT5, TRPC4, TRPV5, TSC1, TSEN54, TTC16, TTF2, TTLL12, TTLL7, TTN, TUBGCP2, TULP4, TYW1, UBA7, UBR2, UCKL1, UFL1, ULBP2, UMODL1, UNC119, UNC13D, UNC5A, UNC79, UPB1, URB2, USF3, USH1C, USH2A, UVSSA, VANGL2, VCAN, VCF2, VDR, VGLL1, VIL1, VPS13B, VPS13C, VPS37D, VSIG10L2, VWA3A, VWA5B2, VWA8, WASHC2A, WDFY1, WDR64, WDR97, WRN, YIPF3, YLPM1, ZAN, ZBP1, ZBTB11, ZBTB2, ZBTB35, ZBTB45, ZBTB7C, ZBTB8B, ZC3H4, ZDHHC13, ZDHHC19, ZFAT, ZFYVE26, ZGPAT, ZIC2, ZKSCAN5, ZNF132, ZNF142, ZNF284, ZNF33A, ZNF354A, ZNF384, ZNF430, ZNF431, ZNF443, ZNF468, ZNF470, ZNF484, ZNF500, ZNF507, ZNF512B, ZNF514, ZNF518A, ZNF528, ZNF530, ZNF585A, ZNF585B, ZNF592, ZNF662, ZNF679, ZNF710, ZNF717, ZNF778, ZNF852, ZNF860, ZNF99, ZNRF3, ZP3, ZSWIM2, ZSWIM5, ZWILCH, ZZZ3
